Source: Rummagene, which extracts columns of genes from supplementary tables. Genes are given as human symbols even where the study used another organism, and not in the table's order.

Genes (31): AHNAK BMP1 BMP7 CALD1 CAV2 CDH1 COL3A1 COL5A2 CTNNB1 DSC2 DSP ERBB3 F11R FGFBP1 FN1 ITGAV JAG1 KRT19 MAP1B MSN NUDT13 OCLN PTK2 RGS2 SMAD2 SNAI2 STAT3 TGFB1 TIMP1 VCAN VIM
Column: 12885_2022_Article_9670.nxml--Gene_symbol
Caption: cancer progression is EMT, an important contributor towards increased cancer invasiveness, migration and metastasis [**2**]  NOSTRIN-induced alteration of transcripts associated with epithelial mesenchymal transition in HCT116 cellsCOL3A1F11RCAV2FGFBP1FN1PTK2MSNCTNNB1VIMTGFB1TIMP1BMP1SMAD2RGS2SNAI2BMP7ILK1COL5A2CALD1OCLNERBB3AHNAKMAP1BITGAVJAG1DSC2KRT19STAT3NUDT13ITGα5DSPVCANCDH1

Paper: PMC9158178
